Gene lists read by software from the paper's tables and supplementary files (Rummagene). Names were converted to human gene symbols, whatever the organism studied; row order is not kept.

Genes (13): BCAN, DTX3, EGFR, FGFR3, KIF5A, LANCL2, MARCHF9, NFASC, OS9, SDK1, SEC61G, VSTM2A, YEATS4
Column: pone.0091940.pdf-0-b_Gene1

Genes (11): AGAP3, ATP23, EGFR, FRS2, KICS2, LANCL2, NTRK1, PSPH, SEPTIN14, SUDS3, TACC3
Column: pone.0091940.pdf-0-b_Gene2

Genes (149): ACOT13, ACYP1, ALCAM, ANK3, ANP32E, ANXA2, ANXA7, ASCL1, ASL, ASS1, ATP13A3, B4GALT4, B4GALT6, BASP1, BAZ1A, BET1, BMX, BTBD3, CACNA2D1, CD2AP, CD58, CDH11, CHD1, CIB1, CLIC1, CNIH3, CREM, CRYZ, CSRP2, CYP2A13, CYP2A6, CYP51A1, DCBLD2, DCLK1, DDX39A, DEPDC5, DHX34, DUSP1, DUSP4, DUSP5, DYRK3, E2F5, EDEM1, EED, EGR3, EMG1, ENC1, EPS8, ETHE1, FBN1, FEM1B, FILIP1L, FNDC3A, GAP43, GDF15, GEM, GFPT1, GLRX, GNG11, GSS, HGF, HTRA1, IBTK, ID4, IFI16, IFI30, IGFBP4, IL11, IL13RA2, IL33, ITGA2, JRKL, KCNK1, KRT19, LIMS1, LOXL1, LRRFIP1, MAB21L1, MAP2, MFAP4, MICB, MICU2, MSMO1, NELL2, NOP2, NRG1, NUAK1, OSBPL3, PAICS, PAQR3, PCDH7, PCMT1, PDE4B, PEG10, PHLDA2, PKIA, PLAGL1, PLAUR, PLCE1, PLK2, PLP2, PLPPR4, PNP, PPFIBP1, PPP2R1B, PRDX4, PRKAR2B, PRSS2, PRSS23, PRSS3, PSMB3, PSMD1, PTS, RALA, RAPGEF5, RGS2, RGS7, RIT1, RIT2, RND3, RORB, RPS6KA2, RTCA, SEMA3A, SERPINE2, SERPINI1, SFRP1, SH2B3, SLC6A15, SLIT2, SLIT3, SPINK4, SRP54, SSBP2, SVIL, TIMP1, TJP2, TM4SF1, TMEM41B, TMSB4X, TMT1A, TNNI3, TRIM44, TSPAN8, UAP1, VGF, VIP, XYLT1, YIF1A
Column: pone.0091940.s009.xlsx-Table_S3-Table_S3_NGF_TrkA_NTRK1_signature
Caption: with the outlier NTRK1 expression showed elevated activity of the NGF/TrkA-downstream pathway (Figure 3B, **Table S3**)  NGF/TrkA ( NTRK1 ) signature. (XLSX)  Click here for additional data file

Genes (119): ABHD2, ADAM17, ADAMTS17, AKAP6, ANXA2, AP1S2, ARPC2, ASH1L, ATP23, AVIL, BCAN, CAMP, CCT5, CEP112, CHST11, CLCN3, CNN3, COPS8, COX6B1, CPM, CRACR2A, CREB5, CS, DENND2C, DTX3, ECEL1, EEA1, EIF3I, EIF4A1, FBXW9, FRS2, GABRG3, GADD45GIP1, GALNT8, GATA3, GMPPA, GRB14, GRIK5, GSDMA, HIF1A, HOXD11, IPO7, KIF5A, KISS1, KRIT1, KSR2, LAMA2, LANCL2, LITAF, LOC728392, LSM14A, LSM5, MARCHF9, MDM2, METRN, MFF, MICU2, MPHOSPH9, MYG1, MYL6B, NAP1L1, NCOR2, NKTR, NLGN4X, NMU, NSF, NT5DC2, NTRK1, NUCKS1, NXN, OGFOD1, OPHN1, OS9, PDCL2, PDS5A, PHF3, PLAAT1, PPHLN1, PRDX6, PRELP, PRODH, PSMB8, PSPC1, PSPH, PZP, RABGGTA, RHBG, RND2, S100A10, SBDS, SDC4, SDK1, SEC61G, SEPTIN7, SLC1A6, SMYD3, SNX5, SOX13, SP4, SPACDR, SPRING1, SPTBN2, SSR1, TACC3, TAF1B, TBC1D14, TEAD2, TIAM2, TMEM51, TMSB4X, TSFM, TSPAN9, UBE2R2, UNKL, VAV2, WDR20, YWHAQ, ZCCHC10, ZNF557
Column: pone.0091940.s007.xlsx-Table_S1-Unnamed_1
Caption: score and the other (Sample ID, 4925) with the 15th highest score (Table 1, **Table S1**)  Potential gene fusions predicted by FusionSeq. For “Fusion Type”: intra, intra-chromosomal; inter, inter-chromosomal; read-through, the involved genes are adjacent to each other and are on the same strand; cis, the involved genes are adjacent and are on the opposite strands. “Inter-reads” is the number of discordant read pairs. “Intra-reads” is the total number of reads that map to the corresponding gene. SPER, DASPER and RESPER are FusionSeq-reported scores for prioritization. Candidates were sorted by RESPER (in descending order). DASPER >1.0 and RESPER >1.0 were used as cutoffs, as suggested by the authors of FusionSeq. Fusion events involving NTRK1 are highlighted in yellow. Note that some entries (such as LANCL2-SEPT14 for patient “0211”) are redundantly represented because RNA-Seq for some samples was done in replicates.(XLSX)  Click here for additional data file

Genes (131): ADRA1A, ADRA1B, AFF1, ALG14, ANXA2, AP1S2, ARHGAP6, ASIC4, ATP13A5, ATP23, ATP2A2, ATP6V0E1, BBS2, BICRAL, C1orf226, C6orf89, CCDC158, CCDC88C, CFAP96, CHMP1A, CLIC1, CLTA, CNPY2, COXFA4, CPM, CPSF6, CRACD, CRYL1, CTDSP2, CYP27B1, DAND5, DDX17, DHRS1, DKKL1, DMD, EGLN3, EZH2, FANK1, FGD6, FGFR3, FKBP8, FNTA, FRS2, FXR1, GABBR2, GET3, GOLT1A, GPNMB, GRID2, HLA-DPB1, HLA-DQB2, HOXD10, HS3ST4, HTRA3, IFNG, KCNA6, KCNH2, KICS2, KLHL28, LANCL2, LPAR1, LYZ, MAT2A, MEST, MGAT1, MPHOSPH9, NEK9, NHEJ1, NIPSNAP2, NLRP1, NOTCH1, NR2F1, NRP1, NTRK1, NUP107, OR7C2, PABPC1, PDE6A, PHOSPHO1, PIP4K2C, PKM, PLEKHM2, PM20D1, PPIL1, PPP2R2B, PRDX2, PSIP1, PSPH, PTP4A2, RAB3IP, RASA2, RPA1, RTN3, SAE1, SEPTIN14, SERPINE2, SETD1B, SFRP5, SH3BGR, SLC35E3, SPCS1, SPRING1, SPTBN2, SRRM4, STX16, SUB1, SUDS3, SULT2B1, TAP1, TECTA, TFEB, THRA, TIGAR, TJAP1, TMEM67, TMSB4Y, TNS3, TSC22D4, TSFM, TXNDC11, UBA2, VAMP5, VAPA, VWA3A, XRN1, YEATS4, YWHAQ, ZFAND3, ZNF544, ZNF574, ZNF598
Column: pone.0091940.s007.xlsx-Table_S1-Unnamed_2

Paper: PMC3960150
